Paper: PMC12378236 (part 4 of 16)
Source: Rummagene, which extracts columns of genes from supplementary tables. Genes are given as human symbols even where the study used another organism, and not in the table's order.

Column: 41467_2025_62523_MOESM11_ESM.xlsx-Fig_5a-g-Unnamed_33
Genes (1641): AAAS, AASS, AATF, ABI2, ACACA, ACADM, ACAT2, ACIN1, ACLY, ACOT7, ACP1, ACTB, ACTL6A, ACTN1, ACTR1A, ACVR2B, ADAM23, ADD2, ADGRV1, ADH5, ADISSP, ADSL, AEN, AFDN, AFF2, AGBL5, AGPAT4, AGPAT5, AGTPBP1, AGTRAP, AHCY, AIF1L, AIFM1, AIMP2, AKAP12, AKR1B1, ALDH16A1, ALDH6A1, ALDH7A1, ALG8, ALKBH7, ALPL, ALYREF, AMPH, ANAPC11, ANAPC15, ANAPC7, ANKRD9, ANLN, ANOS1, ANP32A, ANP32B, ANP32E, AP1M1, AP1S2, AP2S1, APBA2, APEX1, API5, APLP1, APOC1, APOO, ARAP3, ARF3, ARGLU1, ARHGAP11A, ARHGAP33, ARHGEF39, ARL2, ARL4A, ARL6IP1, ARL6IP6, ARMC6, ARMH4, ARRB2, ASF1B, ASMTL, ASPM, ASRGL1, ATAD2, ATAD5, ATP1A2, ATP1B3, ATP2B1, ATP5F1A, ATP5MC2, ATP5MF, ATP5PO, ATPAF1, ATXN10, AURKA, AURKB, AUTS2, AVEN, AXIN2, B4GALT2, BAALC, BACC1, BANF1, BARD1, BASP1, BAX, BAZ1B, BCAT1, BCCIP, BCHE, BCKDHB, BCL2L12, BCLAF1, BEX1, BIRC5, BLM, BLOC1S1, BMERB1, BMP2, BMS1, BOC, BOD1, BOLA3, BOP1, BPTF, BRCA1, BRCA2, BRD4, BRD7, BRD8, BRIP1, BSG, BTBD17, BTBD3, BUB1, BUB1B, BUB3, BZW2, C12orf57, C1QBP, C1QTNF4, C1orf35, C1orf54, C21orf58, C22orf39, C6orf141, C9orf40, CA14, CACHD1, CACNG7, CACYBP, CADM2, CALM3, CAMK2N1, CAMK2N2, CAMTA1, CAPRIN1, CARHSP1, CARM1, CASP8AP2, CASTOR2, CBX1, CBX2, CBX5, CCAR1, CCAR2, CCDC136, CCDC138, CCDC160, CCDC167, CCDC74A, CCDC77, CCDC88A, CCNA2, CCNB1, CCNB1IP1, CCNB2, CCND1, CCNF, CCNG1, CCT2, CCT3, CCT4, CCT5, CCT6A, CCT7, CCT8, CD24, CDC123, CDC20, CDC25A, CDC25C, CDC34, CDC45, CDC5L, CDC6, CDC7, CDCA2, CDCA3, CDCA4, CDCA5, CDCA7, CDCA7L, CDCA8, CDH2, CDH6, CDK1, CDK2, CDK2AP1, CDK4, CDK5RAP2, CDK5RAP3, CDKN3, CDO1, CDON, CDT1, CECR2, CELF1, CENPA, CENPE, CENPF, CENPH, CENPK, CENPM, CENPN, CENPO, CENPS, CENPU, CENPV, CENPX, CEP83, CFAP92, CFDP1, CFL1, CHAF1A, CHAF1B, CHAMP1, CHCHD3, CHD1, CHD7, CHEK1, CHN1, CHRNA5, CHST10, CHST7, CIAO2A, CIAPIN1, CIBAR1, CIP2A, CIT, CKAP2, CKAP2L, CKAP5, CKB, CKS1B, CKS2, CLDN11, CLGN, CLIP3, CLN6, CLNS1A, CLSPN, CLU, CMTM3, CNBP, CNDP2, CNIH2, CNIH4, CNKSR2, CNN3, CNPY3, CNRIP1, CNTFR, CNTLN, CNTNAP2, CNTNAP3B, COA1, COA3, COL4A6, COMMD4, COMMD7, COPG2, COPRS, COPS3, CORO1C, CORO2B, COTL1, COXFA4, CPAP, CPSF1, CPSF3, CPSF4, CPSF6, CPT1C, CPVL, CPXM1, CRABP1, CRB2, CRMP1, CS, CSE1L, CSNK1G2, CSPG5, CSRP2, CTBP1, CTBP2, CTCF, CTNNA2, CTNNAL1, CTNNBIP1, CTPS1, CTXN1, CUEDC2, CUTA, CXADR, CXCR4, CYB5B, CYBA, CYFIP2, CYP26A1, DACH1, DAXX, DAZAP1, DBF4, DBI, DBN1, DBX1, DCAF13, DCAF15, DCPS, DCTN2, DCTPP1, DCX, DCXR, DDT, DDX11, DDX39A, DDX39B, DDX46, DDX6, DEK, DEPDC1, DEPDC1B, DERA, DGUOK, DHCR24, DHCR7, DHFR, DHX9, DKC1, DLGAP5, DMAC2, DNA2, DNAJA1, DNAJC19, DNAJC7, DNAJC8, DNAJC9, DNALI1, DNMT1, DNMT3B, DNPH1, DONSON, DPPA4, DPY19L1, DPYSL2, DPYSL3, DPYSL4, DPYSL5, DRAXIN, DSCC1, DSN1, DTD1, DTL, DTX4, DTYMK, DUSP4, DUSP6, DUT, DYNC1LI1, DYNC2H1, DYNC2I2, DYNLL1, E2F1, E2F4, E2F7, EBP, ECI1, ECT2, EDNRB, EEF1B2, EEF1D, EEF1E1, EEF1G, EEF2, EFCC1, EFHC1, EFNB1, EFNB3, EFR3B, EHMT2, EI24, EID1, EIF1AX, EIF1B, EIF3A, EIF3B, EIF3F, EIF3K, EIF3L, EIF4A1, EIF4A3, EIF4B, EIF4E, EIF4EBP1, EIF4EBP2, EIF5, EIF5A, ELAVL1, ELOVL5, ELOVL6, ELP4, ELP5, ELP6, EML1, EMP2, ENC1, ENHO, ENSA, ENY2, EPB41, EPHA4, EPHA7, EPHB1, EPHB2, EPN1, ERCC1, ERG28, ERH, ERI3, ESCO2, ESD, ETV1, ETV4, ETV5, EVL, EWSR1, EXO1, EXOC6, EXOSC3, EXOSC5, EXOSC8, EXOSC9, EZH2, F2R, FADS1, FADS2, FAM111B, FAM117A, FAM181A, FAM216A, FAM229B, FANCA, FANCB, FANCD2, FANCG, FANCI, FANCL, FARSB, FASN, FBL, FBLN1, FBXO5, FDFT1, FDPS, FEN1, FERMT2, FEZ1, FEZF1, FGF13, FGFBP3, FGFR1, FH, FHL1, FHOD3, FIBP, FIGN, FIGNL2, FJX1, FKBP3, FKBP5, FMC1, FOXB1, FOXM1, FPGS, FRZB, FSCN1, FSD1, FST, FUBP1, FUCA2, FUNDC2, FUS, FXN, FXYD6, FYN, FZD2, FZD3, FZD7, G2E3, G3BP1, G6PC3, G6PD, GABBR1, GABRB3, GALNT12, GAP43, GART, GBX2, GCAT, GCSH, GDF10, GDF11, GDI2, GGH, GINS1, GINS2, GINS3, GINS4, GJA1, GJC1, GKAP1, GLDC, GLI3, GLO1, GLOD4, GLRX5, GLUD1, GLUL, GMNN, GMPS, GNAI2, GNB1, GNB4, GNG2, GNG5, GNPAT, GNPNAT1, GOT2, GPATCH4, GPC2, GPM6B, GPR161, GPR19, GPRC5B, GPX4, GRB10, GREB1, GREB1L, GRIA1, GRWD1, GSTP1, GTF3A, GTF3C5, GTF3C6, GTSE1, GULP1, GYG2, GYPC, H1-10, H1-2, H1-3, H1-4, H1-5, H2AC11, H2AC12, H2AC13, H2AC16, H2AC20, H2AC21, H2AC4, H2AC8, H2AX, H2AZ1, H2AZ2, H2BC11, H2BC18, H2BC9, H3-3A, H3C10, H3C2, H3C4, H3C7, H3C8, H4C3, H4C4, HABP4, HACD3, HAT1, HAUS1, HAUS4, HAUS6, HCFC1, HDAC2, HDGF, HDHD2, HELLS, HES3, HES4, HES5, HESX1, HIKESHI, HINT2, HIP1, HIRIP3, HJURP, HLA-A, HMBS, HMGA1, HMGA2, HMGB1, HMGB2, HMGB3, HMGCR, HMGCS1, HMGN2, HMGN5, HMMR, HNRNPA0, HNRNPA1, HNRNPA2B1, HNRNPA3, HNRNPAB, HNRNPC, HNRNPD, HNRNPDL, HNRNPH1, HNRNPH3, HNRNPK, HNRNPL, HNRNPM, HNRNPR, HNRNPU, HNRNPUL1, HOXB2, HPF1, HPRT1, HSBP1, HSD17B10, HSD17B4, HSD17B7, HSP90AA1, HSP90AB1, HSPA4, HSPA8, HSPD1, HSPE1, HSPH1, HTATSF1, IARS1, ID2, ID3, IDH1, IDH2, IFI6, IFITM2, IFT25, IFT52, IFT57, IFT81, IGF2BP1, IGF2BP3, IGFBPL1, IL17RD, ILDR2, ILF2, ILF3, IMMT, IMPA2, IMPDH2, INCENP, INPP5F, INSIG1, IPO4, IPO5, IPO7, IPO9, IQCK, IRX1, IRX2, ISYNA1, ITGAE, ITSN1, JADE1, JADE3, JAKMIP2, JAM2, JAM3, JPH4, JPT1, JPT2, KCNQ2, KCTD17, KDM1A, KDM2B, KHDRBS1, KIAA1586, KIAA1958, KIF11, KIF14, KIF15, KIF18A, KIF1B, KIF20A, KIF20B, KIF21A, KIF22, KIF23, KIF2A, KIF2C, KIF4A, KIF5C, KIFC1, KLHDC8B, KLHL23, KLHL7, KMT2A, KNL1, KNOP1, KNSTRN, KNTC1, KPNA2, KPNB1, KXD1, L1TD1, LAMA1, LAP3, LAPTM4B, LAS1L, LASP1NB, LBR, LDHB, LDLRAD3, LEPROTL1, LFNG, LHX2, LHX5, LIG1, LIG3, LIMD2, LIMK1, LIN28A, LIN28B, LIPA, LIX1, LIX1L, LLGL1, LMNB1, LMNB2, LRIG1, LRP2, LRP3, LRP8, LRR1, LRRC49, LRRC4B, LRRN1, LSM2, LSM3, LSM4, LSM5, LSM6, LSM7, LSM8, LUC7L3, LYPLA1, LYRM4, MACROH2A1, MACROH2A2, MAD2L1, MAD2L2, MAF1, MAGOH, MAGOHB, MAP1B, MAP1S, MAP2, MAP2K6, MAP4K4, MAP6, MAP7D3, MAPK10, MAPK1IP1L, MAPRE1, MARCKS, MARCKSL1, MASTL, MAT2A, MAZ, MCM10, MCM2, MCM3, MCM4, MCM5, MCM6, MCM7, MCRS1, MCUB, MDC1, MDK, ME2, MEA1, MED22, MEIS3, MELK, METRN, MEX3A, MEX3B, MGST1, MICOS10, MIIP, MIS18A, MIS18BP1, MKI67, MLEC, MLH1, MLLT11, MMAB, MMD, MMP2, MMRN1, MMS22L, MN1, MND1, MORF4L1, MORF4L2, MPDU1, MPHOSPH6, MPHOSPH9, MPLKIP, MPST, MPV17L2, MRM2, MRPL11, MRPL12, MRPL15, MRPL23, MRPL3, MRPL37, MRPL41, MRPL42, MRPL47, MRPL50, MRPL51, MRPS2, MRPS27, MRPS6, MRPS7, MRTO4, MSH2, MSH6, MSI1, MSMO1, MSN, MSX1, MSX2, MTA2, MTCH2, MTCL3, MTERF3, MTFP1, MTHFD2, MUC12, MUSTN1, MUTYH, MVD, MXD3, MYBL2, MYCN, MYEF2, MYH10, MZT1, NAA50, NAALAD2, NABP2, NAE1, NAP1L1, NAP1L3, NAP1L4, NASP, NAV1, NCALD, NCAM1, NCAPD2, NCAPD3, NCAPG, NCAPG2, NCAPH, NCKAP5, NDC1, NDC80, NDNF, NDUFA12, NDUFA13, NDUFA6, NDUFAB1, NDUFAF4, NDUFB11, NDUFS2, NDUFS3, NDUFS6, NDUFS8, NECAB2, NEFL, NEFM, NEIL3, NEK2, NELFCD, NELL2, NES, NETO2, NFYB, NGRN, NHP2, NHSL1, NICOL1, NIN, NIPSNAP1, NKAIN1, NLGN3, NLGN4X, NME1, NME4, NMU, NOLC1, NONO, NOP56, NOP58, NOPCHAP1, NOS1AP, NOVA1, NOVA2, NPM1, NPPC, NPTX2, NQO1, NR2F1, NR6A1, NRGN, NRM, NSD2, NSDHL, NSL1, NSMCE4A, NT5C3B, NT5DC2, NTAQ1, NTHL1, NTPCR, NTRK2, NUAK2, NUCKS1, NUCLEOLIN, NUDC, NUDCD2, NUDT1, NUDT10, NUDT11, NUDT15, NUDT21, NUDT5, NUF2, NUP107, NUP155, NUP205, NUP50, NUP54, NUP62, NUP93, NUSAP1, NUTF2, NXPE3, ODC1, ODF2, OIP5, OLA1, OLIG3, ORC1, ORC6, OSTC, OTUB1, PA2G4, PABIR2, PABPC1, PABPN1, PAFAH1B3, PAICS, PAIP2, PAK3, PAM, PAMR1, PAPLN, PARK7, PARP1, PARPBP, PAX2, PAX3, PAX6, PAX8, PBK, PCCB, PCDH8, PCDH9, PCLAF, PCNA, PCNT, PDAP1, PDE4B, PDE7A, PDIA6, PDLIM2, PDXP, PEA15, PEBP1, PFAS, PFDN4, PFN1, PFN2, PGD, PGP, PGRMC1, PHB1, PHB2, PHC2, PHF14, PHF20, PHF21B, PHF23, PHF5A, PHF6, PHGDH, PHPT1, PHTF1, PHYHIPL, PIF1, PIK3R3, PIMREG, PIN1, PIR, PJA1, PKMYT1, PKN1, PLAGL1, PLCH1, PLEKHO1, PLK1, PLK4, PLP1, PMEL, PMF1, PMS1, PNKP, PNMA1, PNMA2, PNN, PNP, POC1A, PODXL, PODXL2, POLA1, POLA2, POLD1, POLD2, POLD3, POLE, POLE2, POLR2D, POLR2E, POLR2F, POLR2H, POLR2I, POLR3K, POP7, POR, POU2F1, POU3F1, POU3F2, POU3F3, POU5F1, PPA1, PPAT, PPIA, PPIH, PPIL1, PPM1E, PPM1G, PPP1CA, PPP1CC, PPP1R14B, PPP1R1A, PPP2CA, PPP2R1B, PPP2R3C, PPP4C, PPP5C, PPT1, PRC1, PRDX1, PRDX3, PRELID1, PREX1, PREX2, PRIM1, PRIM2, PRKAR2B, PRKCA, PRKDC, PRMT1, PRMT5, PRPF19, PRPF40A, PRPS1, PRR11, PRR3, PRR36, PRRT2, PRTG, PSAT1, PSIP1, PSMA4, PSMA7, PSMC3, PSMC3IP, PSMC5, PSMD11, PSMD14, PSMD2, PSME3, PSMG1, PSPC1, PSRC1, PTBP1, PTBP2, PTGES3, PTGR1, PTMA, PTMS, PTN, PTOV1, PTPRS, PTPRZ1, PTRHD1, PTTG1, PTX3, PUDP, PUF60, PUS7, PXMP2, PYM1, QDPR, QKI, QTRT1, R3HDM1, RAB33A, RAB3C, RAB5IF, RAB8B, RABL6, RACGAP1, RAD21, RAD51, RAD51AP1, RAD54L, RADX, RALY, RAN, RANBP1, RANBP17, RAP1GDS1, RARRES2, RBBP4, RBL1, RBM14, RBM15B, RBM17, RBM3, RBM4, RBM8A, RBMX, RBP1, RBPMS2, RCC1, RCN1, RCN2, RCOR2, REC8, RECQL4, REEP2, REX1BD, RFC2, RFC3, RFC4, RFC5, RFX4, RGMA, RGMB, RGS5, RHEB, RHNO1, RHOU, RIDA, RMI1, RMI2, RNASEH2A, RNASEH2C, RND2, RNF130, RNF138, RNF144A, RNF168, RNF175, RNPS1, RPA1, RPA2, RPA3, RPL13A, RPL18A, RPL21, RPL23, RPL35, RPL39L, RPL4, RPL7A, RPLP0, RPLP1, RPN2, RPP30, RPS10, RPS11, RPS15, RPS16, RPS17, RPS19, RPS2, RPS27L, RPS3, RPS6, RPSA, RRM1, RRM2, RRP1B, RRS1, RSL1D1, RTCB, RTKN2, RTN3, RTRAF, RUVBL1, RUVBL2, S1PR3, SAAL1, SAC3D1, SACK1D, SACS, SAE1, SAFB, SALL1, SALL2, SALL4, SAP30, SARNP, SART3, SCAF4, SCD, SCHIP1, SCLY, SCML2, SDC2, SDC3, SDR39U1, SEC11A, SEC11C, SECISBP2, SELENBP1, SELENOH, SELENON, SEMA5B, SEMA6A, SEPHS1, SEPTIN11, SEPTIN2, SEPTIN9, SESTD1, SET, SEZ6, SF1, SF3A1, SF3A2, SF3A3, SF3B2, SF3B3, SF3B4, SFPQ, SFRP1, SFRP2, SGO1, SGO2, SH3BGRL, SH3BP4, SHC3, SHF, SHMT2, SIGMAR1, SINHCAF, SIVA1, SIX3, SKA2, SKA3, SKIDA1, SKP2, SLAIN1, SLC16A1, SLC16A2, SLC16A9, SLC1A5, SLC1A6, SLC20A1, SLC25A13, SLC25A3, SLC25A33, SLC25A5, SLC25A6, SLC29A1, SLC35F1, SLC36A4, SLC39A6, SLC5A3, SLC5A6, SLC7A3, SLC7A8, SMARCA4, SMARCA5, SMARCB1, SMARCC1, SMARCD1, SMC1A, SMC2, SMC3, SMC4, SMC6, SMIM10L1, SMIM12, SMOC1, SNRNP25, SNRNP40, SNRNP70, SNRPA, SNRPA1, SNRPB, SNRPC, SNRPD1, SNRPD2, SNRPE, SNRPF, SNRPG, SNRPN, SOX1, SOX11, SOX12, SOX13, SOX2, SOX21, SOX3, SOX5, SOX9, SP5, SP8, SPA17, SPAG5, SPATA13, SPATA33, SPC24, SPC25, SPDL1, SPECC1, SPINDOC, SPRY2, SPSB4, SQLE, SRD5A3, SRI, SRM, SRP9, SRPK1, SRPRB, SRRT, SRSF1, SRSF10, SRSF2, SRSF3, SRSF7, SRSF9, SSB, SSBP1, SSRP1, ST3GAL3, ST6GALNAC3, ST6GALNAC5, ST8SIA1, STARD3NL, STARD7, STIL, STIP1, STK33, STMN1, STOML2, STRAP, SUMO1, SUMO2, SUPT16H, SUPT4H1, SURF2, SUV39H2, SV2A, SYNCRIP, SYT1, SYT11, TACC3, TAF15, TAF6, TAF9B, TAGLN, TAGLN3, TARBP2, TBCB, TBCD, TBPL1, TCEA1, TCEAL2, TCEAL7, TCERG1, TCF12, TCF3, TCF4, TCN2, TCOF1, TCP1, TEAD2, TEDC2, TERF1, TESC, TET1, TFAM, TFAP4, TFDP1, TGFBR1, THOP1, THRAP3, THYN1, TICRR, TIMCC, TIMELESS, TIMM10, TIMM23, TIMM8B, TIPIN, TJP1, TK1, TKT, TLCD3B, TLE4, TLNRD1, TMEFF1, TMEM123, TMEM132B, TMEM160, TMEM177, TMEM209, TMEM218, TMEM230, TMEM47, TMEM88, TMEM97, TMEM98, TMPO, TMSB15A, TMX1, TNPO1, TNPO3, TOMM22, TOMM40, TOMM5, TOMM6, TOP1, TOP2A, TOX3, TP53BP1, TPBG, TPGS2, TPM2, TPM3, TPM4, TPR, TPRKB, TPX2, TRA2B, TRABD2B, TRAP1, TRAPPC1, TRAPPC6A, TRIB2, TRIM2, TRIM24, TRIM28, TRIM59, TRIM71, TRIP13, TRIR, TROAP, TRPC4, TSEN15, TSPAN18, TSPAN5, TTC28, TTF2, TTI1, TTK, TTL, TTYH1, TUBA1A, TUBA1B, TUBA1C, TUBB, TUBB2A, TUBB2B, TUBB3, TUBB4B, TUBB6, TUBG1, TUFM, TXNDC17, TXNRD1, TYMS, U2AF2, UBA1, UBA2, UBB, UBE2C, UBE2D1, UBE2E3, UBE2I, UBE2L6, UBE2N, UBE2S, UBE2T, UBL7, UBR7, UCHL1, UCK2, UHRF1, UNG, UPF3B, UQCC2, UQCRH, USB1, USP1, USP10, USP39, USP44, USP7, UTP18, VANGL2, VARS1, VAT1L, VBP1, VGLL3, VIM, VMA21, VOPP1, VPS72, VRK1, VRTN, VSTM2L, WASF1, WASF3, WDHD1, WDR18, WDR54, WDR77, WEE1, WLS, WNK3, WRAP53, WSCD1, WTAP, XPO1, XPR1, XRCC2, XRCC5, XRCC6, XRN2, XTBD1, XXYLT1, YBX1, YEATS4, YIF1B, YLPM1, YTHDF2, YWHAB, YWHAE, YWHAG, YWHAH, YWHAQ, ZBTB12, ZBTB16, ZC3H18, ZCCHC3, ZEB1, ZEB2, ZIC1, ZIC2, ZIC3, ZIC5, ZMYND19, ZMYND8, ZNF219, ZNF280C, ZNF326, ZNF367, ZNF423, ZNF428, ZNF462, ZNF48, ZNF511, ZNF519, ZNF521, ZNF664, ZNF695, ZNF724, ZNF730, ZNF738, ZNF771, ZNF93, ZWILCH, ZWINT

Column: 41467_2025_62523_MOESM11_ESM.xlsx-Fig_5a-g-Unnamed_36
Genes (1997): AAAS, AASS, AATF, ABCC4, ABCE1, ABCF1, ABCF2, ABHD17B, ABHD6, ABI2, ACACA, ACADM, ACAT2, ACIN1, ACLY, ACOT7, ACP1, ACSL4, ACTL6A, ACTR3B, ACVR2B, ADAMTS7, ADAMTS9, ADD2, ADGRL3, ADH5, ADISSP, ADNP2, ADSL, AEN, AFDN, AFF2, AGBL5, AGPAT1, AGPAT4, AGPAT5, AGPS, AGTPBP1, AGTRAP, AHCY, AHCYL2, AIDA, AIF1L, AIFM1, AIMP2, AKIRIN1, AKR1B1, ALDH16A1, ALDH18A1, ALDH2, ALDH6A1, ALDH7A1, ALDH9A1, ALG8, ALKBH7, ALMS1, ALPL, ALYREF, AMD1, AMPH, ANAPC11, ANAPC15, ANAPC7, ANK2, ANKHD1, ANKRD10, ANKRD9, ANKS6, ANLN, ANOS1, ANP32A, ANP32B, ANP32E, AP1M1, AP1S2, AP2S1, AP3B1, APBA2, APEX1, API5, APLP1, ARAP3, ARF3, ARG2, ARGLU1, ARHGAP11A, ARHGAP35, ARHGEF39, ARHGEF9, ARID1A, ARIH2, ARK2C, ARL2, ARL3, ARL4C, ARL6IP1, ARL6IP6, ARMC6, ARMCX1, ARMCX2, ARMCX6, ARMH4, ARNT2, ARPC1A, ARRB2, ARVCF, ARX, AS3MT, ASF1B, ASMTL, ASPM, ASRGL1, ASTN1, ATAD2, ATAD5, ATAT1, ATP11C, ATP1A2, ATP1B3, ATP2B1, ATP5F1A, ATP5F1B, ATP5MC2, ATP5MF, ATP5PO, ATPAF1, ATXN10, AURKA, AURKAIP1, AURKB, AVEN, B3GAT1, B4GALT2, BAALC, BANF1, BARD1, BAX, BAZ1B, BAZ2A, BBLN, BCAT1, BCCIP, BCL2L12, BCL7A, BCLAF1, BCORL1, BEX1, BEX2, BIRC5, BLACAT1, BLM, BLMH, BMERB1, BMS1, BOD1, BOLA3, BOP1, BPTF, BRCA1, BRCA2, BRCC3, BRD3, BRD7, BRD8, BRIP1, BRSK2, BSG, BTBD17, BUB1, BUB1B, BUB3, BUD13, BZW2, C11orf58, C12orf57, C19orf25, C1QBP, C1QTNF4, C1orf53, C21orf58, C22orf39, C6orf141, C9orf40, CA14, CA2, CA4, CACHD1, CACNA1A, CACNG7, CACYBP, CADM2, CADM3, CALM3, CAMK1, CAMK2N1, CAMK2N2, CAMKV, CAMTA1, CAPRIN1, CARHSP1, CARM1, CASK, CASP8AP2, CASTOR2, CBFB, CBX1, CBX2, CBX5, CCAR1, CCAR2, CCDC124, CCDC136, CCDC138, CCDC160, CCDC177, CCDC18, CCDC74A, CCDC77, CCDC86, CCDC88A, CCNA2, CCNB1, CCNB2, CCNDBP1, CCNF, CCNG1, CCT2, CCT3, CCT4, CCT5, CCT6A, CCT7, CCT8, CD320, CD82, CDC123, CDC20, CDC25A, CDC26, CDC34, CDC37, CDC45, CDC5L, CDC6, CDC7, CDCA2, CDCA3, CDCA4, CDCA5, CDCA7, CDCA7L, CDCA8, CDH11, CDH2, CDIP1, CDK1, CDK2, CDK2AP1, CDK4, CDK5RAP2, CDKN3, CDS2, CDT1, CECR2, CELF1, CEMIP2, CENPA, CENPE, CENPF, CENPH, CENPK, CENPM, CENPN, CENPO, CENPS, CENPU, CENPV, CENPX, CEP43, CEP78, CEP83, CFAP77, CFAP91, CFL1, CHAF1A, CHAF1B, CHAMP1, CHCHD3, CHCHD6, CHD1, CHD4, CHD7, CHEK1, CHERP, CHML, CHN1, CHORDC1, CHRNA5, CHTOP, CIAO2A, CIAPIN1, CIB2, CIBAR1, CIP2A, CIT, CKAP2, CKAP2L, CKAP5, CKS1B, CKS2, CLGN, CLIP3, CLN6, CLNS1A, CLSPN, CLU, CMSS1, CMTM3, CNBP, CNDP2, CNIH2, CNIH4, CNKSR2, CNN2, CNN3, CNOT7, CNOT9, CNPY3, CNTN2, CNTNAP2, CNTNAP3B, COA1, COA3, COL4A6, COLGALT2, COMMD4, COPG2, COPRS, COPS3, COPZ1, COQ10A, COQ2, CORO1A, CORO1C, COTL1, COX5A, COXFA4, CPAP, CPSF1, CPSF2, CPSF3, CPSF4, CPSF6, CPSF7, CPT1C, CPVL, CRABP1, CRB2, CREB1, CRMP1, CROT, CSDE1, CSE1L, CSK, CSNK1G2, CSRP2, CSTF3, CSTPP1, CTBP1, CTBP2, CTCF, CTNNA2, CTNNAL1, CTNNBL1, CTPS1, CTTNBP2, CTXN1, CUEDC2, CUL4B, CUTA, CWC27, CXADR, CXXC4, CYB5B, CYBA, CYCS, CYFIP1, CYYR1, CZIB, DACH1, DACH2, DAXX, DAZAP1, DBF4, DBI, DBN1, DBX1, DCAF13, DCAF15, DCBLD2, DCPS, DCTN1, DCTN2, DCTPP1, DCUN1D4, DDB1, DDT, DDX11, DDX21, DDX39A, DDX39B, DDX46, DDX52, DDX54, DDX6, DEK, DENND5B, DEPDC1, DEPDC1B, DERA, DGCR8, DGUOK, DHCR24, DHCR7, DHFR, DHX15, DHX30, DHX33, DHX9, DIO3, DIXDC1, DKC1, DLAT, DLGAP5, DLK1, DLL1, DMAC2, DMRTA1, DNA2, DNAAF2, DNAAF5, DNAJA1, DNAJC19, DNAJC7, DNAJC8, DNAJC9, DNM1, DNMT1, DNMT3B, DNPH1, DOCK3, DONSON, DPH2, DPH3, DPPA4, DPYSL2, DPYSL3, DPYSL4, DPYSL5, DRAXIN, DRD4, DSCC1, DSN1, DTD1, DTL, DTX4, DTYMK, DUSP12, DUSP4, DUT, DYNC1LI1, DYNC2H1, DYNC2I2, DYNLL2, DYNLT2B, E2F1, E2F3, E2F4, E2F5, E2F7, EBNA1BP2, EBP, ECHDC1, ECI1, ECT2, EED, EEF1B2, EEF1D, EEF1E1, EEF1G, EEF2KMT, EFHC1, EFL1, EFNA2, EFNA5, EFNB1, EFR3B, EHMT2, EI24, EID1, EIF1AX, EIF2S1, EIF3A, EIF3B, EIF4A1, EIF4B, EIF4E, EIF4EBP1, EIF4EBP2, EIF4G1, EIF5A, ELAVL1, ELAVL2, ELOVL2, ELOVL4, ELOVL5, ELOVL6, ELP4, ELP5, EML1, EMP2, EMX2, ENHO, ENSA, ENY2, EP400, EPB41, EPHA4, EPHA7, EPHB1, EPHB2, EPOP, EPRS1, ERCC1, ERF, ERH, ERI3, ESCO2, ESYT1, ETV1, ETV5, EWSR1, EXO1, EXOC5, EXOC6, EXOG, EXOSC2, EXOSC3, EXOSC4, EXOSC5, EXOSC8, EXOSC9, EZH2, F2R, FADS1, FADS2, FAF1, FAM107B, FAM111B, FAM117A, FAM171A2, FAM216A, FAM32A, FAM89B, FANCB, FANCD2, FANCG, FANCI, FANCL, FARSB, FASN, FBL, FBLN1, FBXL14, FBXO22, FBXO30, FBXO5, FDFT1, FDPS, FEN1, FEZ1, FEZF1, FEZF2, FGF13, FGF2, FGF8, FGFBP3, FGFR1, FH, FHL1, FHOD3, FIBP, FIGN, FILIP1, FIRRM, FJX1, FKBP10, FKBP3, FKBP5, FLAD1, FLOT2, FMC1, FN3KRP, FOXG1, FOXM1, FPGS, FRZB, FSCN1, FSD1, FUBP1, FUNDC2, FUS, FUT8, FUT9, FUZ, FXN, FXYD6, FYN, FZD2, FZD3, FZD5, G3BP1, G3BP2, G6PC3, GABRB3, GALNT1, GALNT12, GAREM2, GART, GCAT, GCSH, GDAP1, GDE1, GDF11, GEN1, GFOD2, GGCT, GINS1, GINS2, GINS3, GINS4, GJA1, GJC1, GKAP1, GLA, GLDC, GLI2, GLI3, GLIS3, GLO1, GLOD4, GLRX3, GLRX5, GLUD1, GMNN, GMPS, GNAI2, GNB1, GNG10, GNG2, GNG4, GNL2, GNPAT, GNPDA1, GNPNAT1, GOT2, GPATCH4, GPC2, GPC3, GPM6B, GPR161, GPR19, GPRC5B, GPRIN1, GPX4, GRB10, GREB1, GREB1L, GRIA1, GRM3, GRWD1, GSPT2, GSS, GSTCD, GSTP1, GTF2F2, GTF3A, GTF3C5, GTF3C6, GTPBP4, GTSE1, GULP1, GYG2, GYPC, H1-10, H1-2, H1-3, H1-4, H1-5, H2AC11, H2AC12, H2AC13, H2AC14, H2AC16, H2AC4, H2AC8, H2AX, H2AZ1, H2AZ2, H2BC11, H2BC9, H3-3A, H3C10, H3C11, H3C12, H3C2, H3C4, H3C7, H3C8, H4C3, H4C4, H4C5, HACD3, HAT1, HAUS1, HAUS2, HAUS5, HAUS6, HCFC1, HDAC2, HDGF, HDGFL2, HDGFL3, HDHD2, HEATR1, HELLS, HES4, HES5, HIKESHI, HILPDA, HINT2, HIP1, HJURP, HMBS, HMGA1, HMGA2, HMGB1, HMGB2, HMGB3, HMGCR, HMGCS1, HMGN1, HMGN2, HMGN5, HMMR, HNRNPA0, HNRNPA1, HNRNPA1L3, HNRNPA2B1, HNRNPA3, HNRNPAB, HNRNPC, HNRNPD, HNRNPDL, HNRNPH1, HNRNPH2, HNRNPH3, HNRNPK, HNRNPL, HNRNPM, HNRNPR, HNRNPU, HNRNPUL1, HNRNPUL2, HOMER3, HPF1, HPRT1, HPSE2, HS3ST3A1, HS6ST2, HSBP1, HSD17B10, HSD17B4, HSD17B7, HSP90AA1, HSP90AB1, HSPA4, HSPA8, HSPA9, HSPBP1, HSPD1, HSPE1, HSPH1, HTATSF1, HTR2C, IARS1, IDH1, IDH2, IFT25, IFT52, IFT57, IFT74, IFT81, IGF2BP1, IGF2BP2, IGF2BP3, IL17RD, ILDR2, ILF2, ILF3, IMMP1L, IMMT, IMPA2, IMPDH1, INCENP, INPP5F, IPO4, IPO5, IPO7, IPO9, IQCK, ISCU, ITGAE, ITSN1, JADE1, JADE3, JAG1, JAM3, JPH4, JPT1, JPT2, KAT7, KATNB1, KCNC1, KCNK10, KCNK12, KCNQ2, KCNT2, KCTD17, KDM1A, KDM2B, KDM3B, KHDRBS1, KHK, KHSRP, KIAA1586, KIAA1958, KIF11, KIF14, KIF15, KIF18A, KIF20A, KIF20B, KIF21A, KIF22, KIF23, KIF2A, KIF2C, KIF4A, KIF5C, KIFC1, KLHDC8A, KLHDC8B, KLHL23, KMT2A, KNL1, KNOP1, KNSTRN, KNTC1, KPNA2, KPNA4, KPNB1, KPTN, LAMA1, LAMP5, LAP3, LAPTM4B, LARP7, LAS1L, LASP1NB, LBR, LCTL, LDAH, LDHB, LDLRAD3, LEPROTL1, LFNG, LGR5, LHFPL5, LHX2, LHX5, LIG1, LIG3, LIMD2, LIN28A, LIN28B, LIX1, LLGL1, LMAN1, LMNB1, LMNB2, LMO3, LPAR4, LRIG1, LRP2, LRP3, LRP8, LRR1, LRRC26, LRRC4, LRRC42, LRRC49, LRRC4B, LRRC59, LSM2, LSM3, LSM4, LSM5, LSM6, LSM7, LTA4H, LUC7L, LUC7L2, LUC7L3, LYAR, LYPLA1, LYRM1, LYRM4, MACROH2A1, MACROH2A2, MAD2L1, MAD2L2, MAGOH, MAGOHB, MAP1B, MAP1S, MAP2, MAP2K6, MAP4K4, MAP6, MAP7D1, MAP7D3, MAPK10, MAPK12, MAPK1IP1L, MAPKAPK3, MAPRE1, MAPRE2, MARCKSL1, MASTL, MAT2A, MAZ, MBIP, MCM10, MCM2, MCM3, MCM4, MCM5, MCM6, MCM7, MCMBP, MCRS1, MCUB, MDC1, MDK, MDN1, ME2, ME3, MECOM, MED22, MELK, METRN, METTL2A, METTL3, MEX3A, MEX3B, MEX3D, MGST1, MICAL1, MICOS10, MIIP, MIS18A, MIS18BP1, MKI67, MLEC, MLH1, MLLT11, MLST8, MMAB, MMD, MMRN1, MMS22L, MND1, MOB3B, MORF4L1, MORF4L2, MOSMO, MPDU1, MPHOSPH6, MPHOSPH9, MPLKIP, MPND, MPP2, MPPED1, MPST, MPV17L2, MRM2, MRPL11, MRPL12, MRPL13, MRPL15, MRPL23, MRPL3, MRPL37, MRPL41, MRPL42, MRPL47, MRPL50, MRPL51, MRPS15, MRPS2, MRPS27, MRPS6, MRPS7, MRPS9, MRTO4, MSANTD2, MSANTD3, MSH2, MSH6, MSI1, MSI2, MSL3, MSN, MT-ATP6, MT-CYB, MTA1, MTA2, MTARC1, MTCH1, MTCH2, MTCL3, MTERF3, MTFP1, MTFR1, MTHFD1, MTHFD2, MTHFD2L, MUTYH, MVD, MYBL2, MYCN, MYEF2, MYH10, MYL6B, MYLK, MYO10, MZT1, N4BP2, NAA10, NAA15, NAA50, NAALAD2, NABP2, NAE1, NAP1L1, NAP1L3, NAP1L4, NASP, NAT14, NAV1, NAV3, NBPF1, NCALD, NCAM1, NCAPD2, NCAPG, NCAPG2, NCAPH, NCBP1, NCBP2, NCOA5, NDC1, NDC80, NDUFA11, NDUFA12, NDUFA13, NDUFA6, NDUFAF2, NDUFAF4, NDUFAF8, NDUFB11, NDUFS3, NDUFS6, NDUFS8, NECAB2, NECTIN3, NEIL3, NEK3, NELL2, NES, NETO2, NFYB, NHP2, NHSL1, NICOL1, NID1, NIF3L1, NIN, NIPSNAP1, NKAIN1, NLGN2, NLGN3, NME1, NME2, NME4, NME7, NOL11, NOL9, NOLC1, NONO, NOP14, NOP56, NOP58, NOPCHAP1, NOS1AP, NOS2, NOVA1, NOVA2, NPM1, NPM3, NR2C1, NR2F1, NR6A1, NRCAM, NRDC, NRG1, NRGN, NRM, NRXN2, NSD2, NSD3, NSF, NSG1, NSL1, NSMCE4A, NT5C, NT5C3B, NT5DC2, NTAQ1, NTHL1, NUAK2, NUCKS1, NUCLEOLIN, NUDC, NUDCD2, NUDT1, NUDT10, NUDT11, NUDT15, NUDT21, NUDT5, NUDT6, NUF2, NUFIP1, NUP107, NUP155, NUP160, NUP205, NUP210, NUP50, NUP54, NUP62, NUP93, NUSAP1, NUTF2, OAZ2, ODC1, OGT, OIP5, OLA1, ORC1, ORC3, ORC6, OSTC, OTUB1, OTX2, PA2G4, PABIR2, PABPC1, PABPN1, PAFAH1B3, PAICS, PAIP2, PAK3, PALLD, PAMR1, PAQR3, PARK7, PARP1, PARPBP, PAX6, PAXBP1, PBRM1, PCCB, PCGF2, PCGF6, PCLAF, PCLO, PCM1, PCNA, PCNT, PCSK5, PDAP1, PDCD5, PDE3B, PDE6D, PDE7A, PDS5A, PDXP, PEA15, PEBP1, PELI2, PEPD, PFAS, PGAM5, PGAP1, PGD, PGP, PHB1, PHC2, PHF14, PHF20, PHF23, PHF5A, PHF6, PHGDH, PHIP, PHPT1, PHTF1, PHYHIPL, PIANP, PIERCE1, PIF1, PIK3R3, PIMREG, PIN1, PIR, PJA1, PKD2, PKIG, PKMYT1, PKN1, PLCG1, PLCH1, PLEKHA8, PLEKHB1, PLEKHG4B, PLEKHO1, PLK1, PLK4, PLP1, PLPBP, PLPP5, PLPPR3, PLXNC1, PMEL, PMF1, PMS1, PNKP, PNMA1, PNMA2, PNN, PNP, POC1A, PODXL2, POLA1, POLA2, POLD1, POLD2, POLD3, POLE, POLE2, POLE3, POLR2D, POLR2E, POLR2F, POLR2I, POLR2J, POLR3K, POP5, POP7, POU2F1, POU3F1, POU3F2, PPA1, PPAN, PPAT, PPIA, PPID, PPIF, PPIG, PPIH, PPIL1, PPM1D, PPM1E, PPM1G, PPP1CA, PPP1CC, PPP1R14B, PPP1R1A, PPP2CA, PPP2R1B, PPP2R2B, PPP2R5E, PPP4C, PPP5C, PPRC1, PPT1, PPT2, PRAF2, PRC1, PRDX1, PRDX2, PRDX3, PRELID1, PREX2, PRIM1, PRIM2, PRKAR2B, PRKD3, PRKDC, PRKRA, PRMT1, PRMT5, PROM1, PRPF19, PRPF38A, PRPF4, PRPF8, PRPS1, PRR3, PRR36, PRR7, PRRC2C, PRRT2, PRSS23, PRTG, PRXL2B, PSAT1, PSIP1, PSMA4, PSMA7, PSMB3, PSMC3, PSMC3IP, PSMC5, PSMD1, PSMD10, PSMD11, PSMD14, PSMD2, PSMD6, PSME3, PSMG1, PSMG4, PSPC1, PSPH, PSRC1, PTBP1, PTBP2, PTGES3, PTGR1, PTK2, PTMA, PTMS, PTOV1, PTPRS, PTPRZ1, PTRHD1, PTTG1, PTX3, PUF60, PURG, PUS1, PUS7, PXMP2, PYM1, QDPR, QKI, QTRT1, R3HDM1, RAB28, RAB3B, RAB3C, RAB8B, RABL6, RACGAP1, RAD1, RAD21, RAD51, RAD51AP1, RAD51C, RAD54B, RAD54L, RADX, RAE1, RALY, RAN, RANBP1, RANBP17, RANGRF, RAP1GDS1, RAVER1, RAX, RBBP4, RBL1, RBM12, RBM14, RBM15B, RBM17, RBM25, RBM3, RBM4, RBM8A, RBMX, RCBTB2, RCC1, RCC1L, RCN1, RCN2, RCOR2, REC8, RECQL4, REEP2, REX1BD, RFC1, RFC2, RFC3, RFC4, RFC5, RFWD3, RFX3, RFX5, RGMA, RGS20, RHNO1, RHOU, RIC3, RIDA, RIF1, RMI1, RMI2, RNASEH2A, RNASEH2C, RND2, RNF130, RNF138, RNF144A, RNF157, RNF168, RNF175, RNF20, RNF5, RNPS1, RPA1, RPA2, RPA3, RPL18A, RPL35, RPL39L, RPL4, RPLP0, RPLP1, RPN2, RPP30, RPRD1A, RPS10, RPS15, RPS17, RPS19, RPS2, RPS27L, RPS6, RPSA, RRM1, RRM2, RRP1B, RRP36, RRP9, RRS1, RSL1D1, RTCB, RTKN2, RTN1, RTN3, RTRAF, RUSC1, RUVBL1, RUVBL2, S1PR1, SAAL1, SAC3D1, SACK1D, SACS, SAE1, SAFB, SALL1, SALL2, SALL4, SANBR, SAP130, SAP30, SARNP, SART3, SASS6, SBK1, SBNO1, SCAF4, SCD, SCG5, SCLY, SCUBE1, SCUBE2, SDC3, SEC11A, SEC11C, SEC61A2, SECISBP2, SEH1L, SELENBP1, SELENOH, SELENON, SEM1, SEMA3A, SEMA5A, SEMA5B, SEMA6A, SEPHS1, SEPTIN11, SEPTIN3, SEPTIN9, SET, SEZ6L2, SF1, SF3A1, SF3A3, SF3B1, SF3B2, SF3B3, SF3B4, SFMBT1, SFPQ, SFRP1, SFRP2, SFXN2, SGCB, SGO1, SGO2, SH3BGRL, SHC3, SHF, SHISAL2B, SHMT2, SHPRH, SIN3A, SINHCAF, SIPA1L2, SIRAL1, SIVA1, SIX3, SKA2, SKA3, SKIDA1, SKP2, SLAIN1, SLC16A1, SLC16A2, SLC16A9, SLC1A5, SLC1A6, SLC20A1, SLC25A13, SLC25A3, SLC25A33, SLC25A37, SLC29A1, SLC35B4, SLC35F1, SLC35G1, SLC36A4, SLC39A10, SLC39A6, SLC43A2, SLC5A6, SLC6A15, SLC7A3, SLC7A8, SLIRP, SMARCA4, SMARCA5, SMARCAD1, SMARCB1, SMARCC1, SMARCD1, SMARCE1, SMC1A, SMC2, SMC3, SMC4, SMC6, SMIM10L1, SMOC1, SMS, SMYD3, SNF8, SNRNP200, SNRNP25, SNRNP40, SNRNP48, SNRNP70, SNRPA, SNRPA1, SNRPB, SNRPC, SNRPD1, SNRPD2, SNRPD3, SNRPE, SNRPF, SNRPG, SNRPN, SNX12, SOX1, SOX11, SOX12, SOX2, SOX21, SOX3, SOX5, SOX9, SP8, SPA17, SPAG5, SPATA13, SPATA33, SPC24, SPC25, SPDL1, SPECC1, SPINDOC, SPON1, SPRY1, SPRY2, SPSB4, SQLE, SREK1IP1, SRI, SRM, SRP14, SRP72, SRP9, SRPK1, SRPRB, SRRM1, SRRT, SRSF1, SRSF10, SRSF11, SRSF2, SRSF3, SRSF6, SRSF7, SRSF9, SS18L2, SSB, SSBP1, SSRP1, SSU72, ST6GALNAC3, ST6GALNAC5, STARD3NL, STARD7, STIL, STIP1, STK33, STOML2, STRAP, STRBP, SULF1, SUMO1, SUMO2, SUMO3, SUPT16H, SUPT4H1, SURF2, SUV39H2, SUZ12, SV2A, SYNCRIP, SYNE2, SYT1, SYT11, SYT17, SYT6, TACC3, TAF15, TAF9B, TAGLN3, TAL2, TARBP2, TARDBP, TBC1D9, TBCB, TBCD, TBL1X, TBPL1, TCEA1, TCEAL2, TCEAL5, TCEAL7, TCERG1, TCF3, TCN2, TCOF1, TCP1, TEAD2, TEDC2, TERF1, TET1, TEX10, TFAM, TFAP4, TFDP1, TFDP2, TGFBR1, THOC1, THOC7, THOP1, THRAP3, THYN1, TICRR, TIMCC, TIMELESS, TIMM10, TIMM13, TIMM17B, TIMM23, TIMM50, TIMM8A, TIMM8B, TIPIN, TJP1, TK1, TKT, TLCD3B, TLE1, TLE4, TLK2, TLNRD1, TMEFF1, TMEM123, TMEM160, TMEM169, TMEM177, TMEM183A, TMEM209, TMEM218, TMEM33, TMEM38B, TMEM39B, TMEM44, TMEM47, TMEM59L, TMEM74, TMEM88, TMEM97, TMEM98, TMPO, TMSB15A, TMX1, TNPO1, TNPO3, TOM1L1, TOMM22, TOMM40, TOMM5, TOMM6, TONSL, TOP1, TOP2A, TOP2B, TOP3A, TOPBP1, TOX3, TP53, TP53BP1, TP53I11, TPBG, TPGS2, TPM3, TPM4, TPP2, TPR, TPRKB, TPX2, TRA2B, TRAP1, TRDMT1, TRIAP1, TRIB2, TRIM13, TRIM24, TRIM28, TRIM36, TRIM37, TRIM44, TRIM59, TRIM71, TRIP13, TRMT1, TRMT10C, TROAP, TRPC4, TRPM3, TSEN15, TSLIG1, TSLIG3B, TSN, TSPAN11, TSPAN18, TSPAN33, TSPAN5, TSPAN7, TSR1, TTC28, TTF2, TTI1, TTK, TTL, TTLL12, TTLL7, TTYH1, TUBA1A, TUBA1B, TUBA1C, TUBB, TUBB2A, TUBB2B, TUBB3, TUBGCP4, TUFM, TUT4, TXNDC17, TXNDC5, TXNRD1, TYMS, TYRO3, U2AF2, U2SURP, UBA1, UBA2, UBB, UBE2C, UBE2E1, UBE2G2, UBE2I, UBE2L6, UBE2N, UBE2S, UBE2T, UBE2V2, UBE3D, UBL7, UBLCP1, UBQLN4, UBR7, UCHL1, UCK2, UCP2, UFC1, UGDH, UHRF1, UNC13B, UNG, UPF3B, UQCC2, UQCRC1, UQCRH, UROS, USB1, USF1, USP1, USP10, USP39, USP44, USP49, USP5, USP7, UTP14A, UTP18, UTP20, VANGL2, VARS1, VAT1L, VBP1, VCP, VMA21, VOPP1, VPS72, VRK1, WASF1, WASF3, WDHD1, WDR18, WDR4, WDR5, WDR54, WDR62, WDR77, WEE1, WIZ, WNK3, WNT2B, WNT5B, WNT7B, WRAP53, WSCD1, WTAP, XPO1, XPO5, XPR1, XRCC1, XRCC2, XRCC5, XRCC6, XRN2, XTBD1, YARS1, YBEY, YBX1, YIF1B, YLPM1, YTHDF2, YWHAB, YWHAE, YWHAG, YWHAH, YWHAQ, ZBTB12, ZBTB16, ZBTB35, ZBTB39, ZC3H14, ZC3H15, ZC3H18, ZC4H2, ZDHHC16, ZDHHC9, ZEB1, ZEB2, ZFHX4, ZFR2, ZIC2, ZIC5, ZMYM4, ZMYND19, ZNF195, ZNF207, ZNF219, ZNF280C, ZNF281, ZNF286A, ZNF326, ZNF428, ZNF462, ZNF48, ZNF511, ZNF519, ZNF521, ZNF589, ZNF608, ZNF620, ZNF638, ZNF66, ZNF664, ZNF670, ZNF682, ZNF695, ZNF724, ZNF730, ZNF738, ZNF771, ZNF93, ZNHIT3, ZWILCH, ZWINT
